Paper: PMC2492393
Gene lists read by software from the paper's tables and supplementary files (Rummagene). Names were converted to human gene symbols, whatever the organism studied; row order is not kept.

Column: v1.xml-Table_3-Gene_region
Genes (11): SH2B3 CAPSL CD226 ERBB3 IL7R NAA25 PTPN2 INS IFIH1 CLEC16A NRP1
